Paper: PMC11835731
Gene lists read by software from the paper's tables and supplementary files (Rummagene). Names were converted to human gene symbols, whatever the organism studied; row order is not kept.

Column: 41380_2024_2714_MOESM1_ESM.pdf-18-Gene
Genes (11): PCGF3, PCGF5, MMP27, PCGF2, IL6, MMP8, MMP13, PCGF6, MMP12, MMP10, PCGF1
